Source: Rummagene, which extracts columns of genes from supplementary tables. Genes are given as human symbols even where the study used another organism, and not in the table's order.

Genes (167): MAPK1IP1L, PSMA2, FBXO34, DELE1, ZNF793, CD274, CERK, EMC1, SKIL, HSPA9, CAPN7, TNFRSF9, BCL2A1, ANAPC16, UQCR11, DBNL, SLC35E4, TSFM, SMCHD1, ALKBH1, PLEKHA3, PTPRC, STAT3, CCL3, RNF10, TEPSIN, DLG1, CD164, SLC39A10, MYO1F, IER3, CD46, CCT3, HECTD1, FTSJ1, NUDT4, RBM18, GADD45B, ZFAND4, OAZ2, CTNNB1, UBR3, TYSND1, NADSYN1, EPOP, HNRNPF, TSLIG2, UXS1, ATP6V0A2, ECE1, SLC29A4, MEGF9, CEMIP2, IRF4, ZNF777, NEK1, CCL3L3, ARPC5L, UTP11, POLR3C, PSMA1, OTUD4, SBF2, HNRNPU, HNRNPH1, KIAA1328, RAB12, PPP1R21, MYH3, ZNF644, TRAP1, SURF4, NUDT19, CCL4, PAPOLG, CDK17, HBP1, STK24, NFKBID, ERAP1, MACROH2A1, UBR5, EGR2, SLAMF1, PHLDB1, CLPTM1L, ALG13, SYNE1, RBMX, REL, RAD21, RABEP1, CCDC66, CD200, HGSNAT, RAB11A, GIMAP5, TNFSF10, LTBP4, TNF, CEP57, IFNG, PARP12, ANKH, ARAP2, PGGHG, TMEM65, FOSL1, CFLAR, GANC, EIF4A3, ARPC2, FAM76A, EOMES, RPL3, KMT2C, STIMATE, EP400, AVL9, TEP1, MATCAP1, BSDC1, ARIH1, TUBGCP3, PHF6, WDFY1, ZBTB10, VPS4B, STK4, PSTK, ATG3, MBNL1, IL23A, SNRNP40, OGA, CD40LG, PRKAB1, GBP2, PRMT2, TMEM170A, PCNT, RTRAF, GSPT1, SMG1, NCOR2, TNPO2, RGS16, RIC3, ETNK1, LAPTM4B, CWC27, CLDND1, EGR1, HIF1A, VMP1, RPL32, PDE1C, ZSWIM5, RNFT1, SETD5, SLC20A2, EWSR1, CCL4L1, IRAK1, TNFSF14, SERPINB6, NSUN2
Column: ppat.1007289.s014.xlsx-HLA-DR-_Teff_0_h_vs_2_h-Gene_Name
Caption: to each group listed (Fig 6A). A comprehensive list of genes is provided in **S2 Table**  Comprehensive list of DEGs in activated PTB total and HLA-DR- Teff cells over time.Total and HLA-DR- Teff cells from PTB subjects were isolated by FACS and activated with anti-CD3/anti-CD28 activator beads (Teff: bead ratio of 1:1) for 2, 24 and 96 hrs. A comprehensive list of up and down-regulated DEGs including isoforms (cut-off of log2 FC ≥ 2.5/log2 FC ≤ -2.5, P < 0.05) was obtained by comparing gene expression post activation to that at 0 hr in both total and HLA-DR- Teff cells.(XLSX)  Click here for additional data file

Genes (843): SPDL1, DUSP23, MCM7, RAB13, H3C10, LDLRAP1, PDXP, TUFM, MKI67, MTHFD1L, PARP1, TCP11L2, GPI, SNRPD1, LSM4, GOT2, CISD3, ZNF207, DUSP1, CSNK2B, CALM1, CLK1, THBS1, MXI1, TXNIP, NOP14, NEU1, MRPS26, STOML2, NUP43, CAPZA1, MRPL3, MRPS5, CBX6, CD320, PSMC5, CAPN2, CNDP2, WDR12, IL7R, SMS, CXCR4, HK2, CTNS, ZMYND19, NAA10, PCNA, LDLRAD4, BICDL1, COPRS, TFB1M, CDK4, ZYX, PELI2, MRTO4, DKC1, JMY, NUP155, CCM2, ZBTB7B, LRRC42, NME1, GINS4, SPTAN1, BCL2L13, NUP93, TRIB2, BANF1, TP53INP1, DENND4A, VIM, COX15, HRH2, E2F1, XPO1, POLDIP2, PSMB6, POLR1B, POLR2H, SLFN5, SEMA7A, STAT3, MRPL12, NUP188, PYCR2, TIMCC, SNRPA, MRPL58, CRTAM, SNRPA1, MRPL35, DFFA, BRI3BP, S100A4, GPATCH4, TOMM40, NABP2, AVPI1, COA7, USP10, MED25, MRPL37, FXN, GCSAM, AKAP13, IL23R, PAK1IP1, ARL4C, MAPKAPK3, IER3, RCC1L, PPP1R14B, CCT5, TNFRSF4, BABAM1, POP7, MRPS23, TAMALIN, ZBTB32, RPS16, SAE1, RRP7A, B4GAT1, CBR1, MYO1F, SKIL, BCL3, PER1, NUAK2, RGS2, GSR, ZBTB10, FOSL1, CASS4, GEMIN7, VPS25, ACOT4, MRPS18B, SNUPN, ZKSCAN4, MXRA7, PAFAH1B3, LAG3, SIGMAR1, JMJD1C, BAX, DESI1, LARP4, NUTF2, RPA2, HNRNPC, AK2, HSP90AB1, PIK3R1, PDCD5, MRPL17, FASTKD4, BOP1, ETFA, LRRFIP1, GLRX3, POLR2F, FARSA, IMPDH2, ENO1, MRPS12, IRAK1, HLA-B, FOSL2, CYC1, EMG1, ITPA, STAT4, FAH, RNASEH2A, JUN, PSMG3, ERO1B, PA2G4, CHAF1B, SBK1, TUBB, MCL1, PFDN6, PSMA1, AKR1A1, RPS14, TSC22D3, MSH2, CCT6A, U2AF2, PPIH, FTSJ3, ATP5MC1, ASPHD2, PTPN7, TIPARP, FEN1, TMEM106C, PGD, MPV17L2, ECHS1, PPP2R5C, NUDC, YPEL5, PSMD3, CDC14A, CCT8, DCTPP1, ATXN7, POLD2, MYADM, FANCE, ZBED2, VPS37B, LIMK2, MRPL16, TOB1, SNRK, SFXN4, LTA, TGFB1, CD44, EBNA1BP2, TYMS, RHOH, MRPL51, IRF4, EIF1, ZMAT5, NDEL1, MRPS9, PDE4DIP, MTMR2, RABEPK, CCND3, EIF4G1, HMGA1, GEMIN5, MRPL22, FOS, TRAP1, EVI5, NOP16, RFXANK, RPP30, TRAT1, KPNB1, SKIC8, NDUFAB1, LARS1, ORC5, CDCA7, UNC45A, PUDP, TMEM160, KLF6, TPI1, TALDO1, GEMIN6, SFT2D1, PIK3IP1, MYO19, DHFR, NME1-NME2, ECE2, PDCD4, RUVBL1, TIMM50, CBX3, GTF2H4, PEX5, AHSA1, RPTOR, UBTF, PRIM1, C1QBP, ARRDC3, ELF1, IPO4, UCK2, FOXP3, TIMM10, TMEM243, PIK3R5, MRPS34, ARL4A, ANTXR2, AP1S1, SAMM50, RTCB, PHF20L1, CD69, PRDX4, MAPK13, SFXN1, COMT, PRKAR1A, HIKESHI, DDX41, PNRC1, IFRD2, MRPL20, APOL2, SCFD2, MLX, STMN1, TPPP, SSRP1, GZMA, MTHFD1, COLGALT1, PSMC4, BCAT2, IDI2, LPAR2, PES1, NCAPD2, BZW2, PRIM2, PHF6, MCM3, TPT1, CPQ, TRMT61A, WARS1, HOPX, FAU, NAT10, MICAL2, CD82, DNPH1, GFUS, TKT, ERCC1, LASP1NB, SLC35C1, PDCD11, MDH2, UTP20, MIER1, PPP5C, PWP2, RANBP2, ODF2L, TXNDC5, GPR183, IPO5, GGCT, SDC4, LYPLA1, ZNF831, LAPTM5, LSM5, HNRNPAB, POU2F2, POLA2, FDPS, KRT18, DDX39A, MRPL11, ETS2, SLC35F2, VDAC1, CDK6, TECR, CARS2, AGMAT, SRSF1, USP5, MYBBP1A, CHMP2A, SAMD1, APEX2, RIPOR2, RPS24, TANC2, C16orf54, SKI, TXN, SLC9A9, MCTS1, DDX1, XRCC5, H1-2, EIF4EBP1, PSMC3, ACTA2, UBE2M, NR4A2, PARD6G, EIF3B, FYB1, IFNG, CSF1, SNRNP200, IRS2, DARS2, ZNF197, GPR180, COX17, WDR47, CCL4L1, CA5B, FGFBP2, VDR, GIPC1, STRBP, PGAP1, RARS1, PGGHG, RASGEF1B, THOP1, ZHX2, TENT5C, FPGS, RRP9, BACH1, ETV3, FKBP3, RPP25, PSMB2, NOP2, AHCY, CCT3, ZNF331, KLRB1, LONP1, TTC4, MYLIP, SLC29A1, GPCPD1, DHCR24, MTG1, CAD, NSUN2, ZNF652, ITGA4, ATAD5, GTPBP4, DCLRE1A, SLC75A1, PSMB3, KMT2E, NIFK, PLAGL2, CDK16, ISG15, EGR2, ABCF2, TSPYL2, LAGE3, TMEM165, PGAM1, SLC2A3, FARSB, TIMM13, C11orf24, TMA16, NDRG1, AP2S1, PHF1, UQCRC1, NHP2, IFIT2, PINX1, TIMM8A, SDF2L1, ASB8, POP5, PRMT1, CSTF2, PKM, HSPB1, SHQ1, BCL2L1, ADISSP, DPP3, NDUFA5, SLC27A4, DNAJB6, PTPN6, USP3, PRDX3, TOMM34, FXYD5, RANBP1, SARAF, POLR3K, TMEM63A, RBBP8, EPOP, POMGNT1, HAUS1, ELOB, BTG1, GMPS, AKR1B1, AIFM1, RPL7L1, KXD1, IRF1, SAT1, RGS1, BBIP1, TRAF1, FAM107B, TRMT112, SEH1L, TBL3, PELP1, NOP10, KLHL24, PSMB5, CCDC86, SLC25A22, P2RY10, PSMD4, RAD51, POLR2E, PROB1, PSMA2, CDCA8, MBTD1, ATIC, IVNS1ABP, CSRNP1, PTPRC, EML4, LYAR, SRM, PSMG1, GCNT4, METTL13, MRPS35, CARM1, VKORC1L1, MCM4, LACTB2, RPS10, KEAP1, SCD, MRPS7, PFDN2, GALM, DPM2, CD55, AARS1, DOCK10, RORA, GINS2, GABARAPL1, NEFH, TNFSF14, POMP, MIDN, NUDT2, APOBEC3C, TXNRD1, H1-0, OASL, PSMD8, TRIP10, NR1D2, UROD, ERAL1, CORO1A, MRPL19, MECR, PSAT1, TIMELESS, HERC1, TSPAN3, PCBD1, PABPC1, NDFIP1, PSMD14, SNRPC, PLAC8, KATNB1, PAQR3, TRIM27, MAD2L2, WDR77, ADAM8, FH, TNF, EIF5B, MRPL48, PSMA5, TAP1, SENP3, ACLY, JAML, NADK, NDUFS6, ZNF367, XPO5, CDKN1B, USP36, ANAPC11, MPHOSPH6, PLAAT4, PFKM, IDH3B, TMSB4X, NPM3, NDFIP2, ISG20, CHD2, ALDOA, WDR76, PSMA4, TRIB1, METTL26, CCL3, YWHAB, TRIM22, YWHAZ, RPL27, IRF2BP2, IRF8, ATP1A1, MRPL52, PARD6A, NDUFAF1, C17orf75, YARS1, DAD1, BYSL, LDAH, UMPS, HLA-C, SLC39A14, ALKBH2, YPEL2, ZNF10, ZFP36, CCNL1, ASNS, SLC38A5, PRELID1, AUTS2, GAPDH, DEF8, B2M, STIP1, MRPS11, IFT20, KCNK5, LMNB2, PDE3B, OLA1, GNPDA1, IL2RA, ORC1, IARS1, HUWE1, RPS27, ATP5MK, DRC9, CHPF, HDDC2, ITK, TRANK1, MTCH2, PHB1, ECHDC1, SNAI3, TFDP1, SNRNP40, PTGER4, CPM, FOSB, ANXA1, ZFP36L2, NOC2L, XPNPEP3, SESN3, DNAJA3, RNF114, IDS, MTHFD2, STK4, HNRNPM, HASPIN, GYS1, CRIP1, POFUT1, ATP5MC3, UTRN, SDCBP, IL10RA, PITRM1, CCL4, SCAMP3, RPS19BP1, DCPS, SET, PARP8, FTH1, ME2, C11orf98, LYPD3, HSPD1, LSM6, EZH2, ABHD6, RAB10, SIGIRR, CYTH1, RHBDD2, FKBP1A, MCM5, PRDX1, GMPPB, WDR3, TMC8, HLA-A, DTD1, KLF3, TC2N, LSM2, GPRIN3, DTYMK, WSB2, DHX30, ABHD17A, UQCC1, AMZ2, GRK3, MBOAT7, SLC43A3, ADRM1, BIN2, GART, C5orf22, VARS1, PHB2, COMMD4, TMC6, RGS16, RRP1, NDUFS8, SQOR, TMEM201, IDE, NLRP1, PPIL1, SORL1, COPS6, SAMD9, TNFAIP3, F5, TTLL12, RBM19, UTP14A, ANP32A, RFC3, TNFRSF9, SERBP1, EXOSC4, PSMC1, COA4, MAGEF1, CCDC124, TTC27, SPOUT1, SND1, DUT, DHRS3, KBTBD2, EIF6, EIF5A, CHCHD3, NUDT1, AHNAK, POLR3D, NACC1, SYNE2, GNLY, SRXN1, PRADC1, JUND, DNAJB13, DPAGT1, MRPL45, PSMD1, SETD3, CREM, SIRT2, ZNF35, NOLC1, HIPK1, HNRNPH3, DENND2D, EPC1, FAM43A, SLC25A15, RFC2, TNFRSF18, UBQLN4, GUK1, INPP5F, COA3, XTBD1, MRPS2, RNF125, ADGRE5, GSTO1, PLCD1, PSMD11, JOSD2, HSPA14, AGK, PDE4B, ZNF430, TLE4, BIRC2, CPSF3, CCT7, FYN, BATF, CREBRF, NDUFAF8, PFKP, MRPL28, COPG2, CNOT6L, LIPE, CD200, PAICS, MRPL49, ARRDC2, FKBP4, EHMT2, TRAFD1, GNL3L, DVL2, PDE4D, TSR1, GSTP1, CNPY2
Column: ppat.1007289.s014.xlsx-HLA-DR-_Teff_0_h_vs_24_h-Gene_Name

Genes (1337): XTBD1, VAV2, C20orf96, ITM2B, LIMA1, FECH, CSNK2B, SKA2, GYS1, ANXA6, GPR183, PARN, ARL4A, BBIP1, TMEM143, LYPD3, WAC, ABTB1, BACH1, NUDC, MRPL24, NARF, CSTF2, KLF2, NDFIP2, NDUFV1, TSPAN18, MYADM, LAMTOR2, YWHAE, ZFAND4, CDCA4, XRCC5, GLS, PSMB10, RRP9, FUCA2, SUMO3, EML4, PRIM2, DLD, TMEM273, PITRM1, GRK3, SND1, CNOT6L, GFUS, HLA-C, PSMB5, PAICS, RFC3, H2BC21, MCM3, NQO1, HIBADH, TRIM65, PARP8, BTG2, VPS37B, KCNK5, TRIM27, TNFRSF13C, PKM, AKR7A2, PPIA, EIF4G2, LIMK2, TIMELESS, RPS6KA4, SMG9, CKS2, ETFB, SRSF7, NCAPD2, PCM1, LZTS3, COX17, SEMA4C, FANCI, FDFT1, SURF4, ATP6V0E2, DNAJB4, DHX57, TCOF1, SLC27A4, SMS, SDCBP, ALDH1B1, WDR12, NFATC1, LAG3, CHCHD3, WIPF1, CCNH, YWHAH, IER5L, FANCD2, PIK3IP1, MBOAT7, AP2S1, BCKDK, PRIM1, TSPYL2, COPG2, NR4A2, CYTH3, NABP2, LUC7L, FAHD1, SPATS2L, ADCY3, MATR3, ZDHHC16, PCK2, HLA-DRA, TRAP1, UAP1L1, PHEX, ZBTB10, MRPL58, CLK1, PDIA6, CDCA7, SNRPA, RAD51, KCNAB2, RNPEP, ELP2, DTYMK, RNF31, METTL26, RALGAPA1, MRPL16, PIGN, SLC25A15, MYBBP1A, RAB20, PDE4DIP, TPGS2, POLDIP2, LAGE3, TPM4, GM2A, POP5, SLC39A4, MRPL45, LGALS9, MORN3, DCAF12, GADD45B, PHB1, RHEBL1, CYP27B1, RGCC, WHRN, AGPAT4, MBP, YLPM1, PCTP, GMFB, B4GAT1, SIGMAR1, TOMM40L, PCSK5, SETD3, BIRC3, DNAJA3, DNPH1, ARPC5, RAC1, ABTB3, MMAB, ACTG1, AKAP13, TACC3, UNC45A, NCLN, RPS24, RNASEH2A, ECSIT, FARSB, TTC27, ACTR3, GLUD1, DBI, MCTS1, LYAR, EIF5, C8orf33, RGPD5, DHCR24, DNAJC18, SCAMP3, PNPLA4, MRPS11, SDHAF4, NACC1, ODF2L, C17orf107, FAM43A, SMCHD1, HPRT1, MECP2, KLHL24, HSPD1, MTCH2, PPP4R3B, NSD2, ALYREF, MRTO4, SPDL1, AIFM1, UBR7, NDUFA7, NUP42, SPIN4, CXCR4, EIF1, POLA2, RNF167, TIMCC, OSM, ANP32A, NOP58, PGAM1, TALDO1, PFDN6, DPP3, CACNA1I, ACLY, TSEN15, RGL1, CLNS1A, CREB1, NDC80, ZNF165, CNPY2, STMN1, SEC14L1, LSM4, WDR1, PSMB9, MYO1C, SSRP1, TXN2, GLRX5, KIAA1671, TTI2, POU2AF1, HBS1L, ETS1, DNMT1, ZFP36L2, CORO1A, SIVA1, C5AR1, LAP3, HEATR3, TRIB2, CHPF, ATAD2, AREG, UBE2H, HNRNPC, LAPTM4B, DCPH1, DHTKD1, CCDC86, SESN3, PMEPA1, ELAC2, HBP1, ITGB1BP1, MED18, PTPA, SOD2, PRMT1, CCR6, ZHX2, SLC25A22, TIPIN, CKLF, CPSF6, RABGGTA, EPC1, TUBB6, ARHGAP18, SLC2A1, RANBP2, CISD1, AIMP2, AFMID, EIF2AK1, AAGAB, KMT5B, ITPA, ERCC2, PPIL1, RBM19, BIRC2, PPP1R15A, BLTP1, ARSB, PPCDC, DCPS, FOXP3, MRPS27, UBE2D3, RPP25, PRKDC, ATP5MC3, ZNF367, DCTPP1, ORC1, NDUFS6, TNRC18, DCTN1, XPO5, LONP1, ABCB10, GEN1, TRIP13, CDK17, RBM14, RANGRF, HSD17B10, TUBB2A, ZC3H4, HLA-DRB1, GCNT4, RBBP4, CENPF, ZBTB18, KXD1, TPPP, ZWILCH, ZCCHC14, CHAF1B, ACTN1, PARS2, EPC2, JMJD1C, PNRC1, NDUFS8, USP36, UQCRC1, PI4K2B, B3GAT3, RBBP8, CCND2, NFKB1, FGFBP2, TMEM101, PHPT1, FBXO5, NOC2L, NAF1, BAX, STIL, TMEM243, RCL1, COMT, AKR1A1, TCEANC2, NDC1, HADH, NDUFS7, PSD4, ATP1A1, YPEL5, JUN, GPR137, EEF2KMT, FLNA, DDIT3, EBNA1BP2, MRPS9, NFYC, ERI1, RTCB, VDAC1, JAML, STOML2, APEH, CAD, BANF1, SLCO4C1, RNF125, CHST14, MIS18A, NDFIP1, MRPL37, STING1, TIMM13, BCAT2, APEX2, SLC29A1, LYST, CUL3, GBE1, SARAF, PPP1CA, SRRM2, CD69, NUP107, MRPL51, H2AX, RTL8C, CYBC1, MCM8, NFE2L2, RUVBL2, KIF23, SPAG5, MIIP, TOPBP1, XPNPEP3, UQCC1, PAIP2, NUDT2, MRM2, GIPC1, IFRD2, NCAPD3, CARHSP1, PSMB4, GLRX, NUTF2, MRPL27, PRDX1, PARP1, CD44, SFMBT2, OSBPL10, GABARAPL1, FIBP, GEMIN5, MYB, SENP3, CCT7, SRI, COX8A, CCDC102A, HIRIP3, TIMM10, KLRB1, ANKH, SLC39A14, TSPAN3, NUDT1, CDK4, EHMT2, RPS6KB2, IVNS1ABP, INTS6L, LY9, ELOVL1, JUND, MRPS2, SMAD7, RANBP3, NME1, PSMD4, COLGALT1, CHD6, EFTUD2, TAGAP, PSMB7, PDCD5, HSDL2, RPL13, PRKACA, RCC1L, FKBP1A, SLC25A40, IPO5, LRFN4, E2F1, IL10RA, ANK1, APOL1, CEBPD, ZSWIM6, CCDC137, DKC1, RPAP1, CDYL2, SLC25A20, WDR3, ZDBF2, ZC3HC1, AGMAT, ZMYND19, NR4A3, KIFC1, CUBN, CORO7, TAP1, ESR2, GINS4, ATM, SRSF9, TMEM165, UBL7, POLR3K, UBE2S, PBXIP1, POFUT2, KEAP1, LONRF3, FOSB, USP18, U2AF2, IFT25, NR3C1, EVC, GINS2, CHAF1A, IARS1, SQOR, ARPC4, SELENOS, SPN, KIAA0408, USP5, PSMG4, CDC37L1, CTNS, CYLD, TOR4A, RASA3, F5, ABHD17A, COX10, HIKESHI, LIMS1, AXIN2, RAB1B, DDX41, ADA2, LDLRAP1, MTFMT, GLO1, SPINDOC, PLCL1, DCAF11, PPIF, TRIB3, GCC2, PDCD2, KDM4C, PRPS2, CD38, NHP2, NUP93, CNBP, PEMT, TNFAIP3, XPO7, TMEM129, SQLE, MAGEF1, WHAMM, SCML1, UMPS, NME1-NME2, PA2G4, FARSA, LIG1, NETO2, TMEM97, TIMM8A, PDE4B, CDCA3, ZNF324, SNUPN, SIRT2, ITPKB, PER1, VARS1, MRPL17, RCAN2, GLIPR1, TIPARP, CD109, GPI, GPS2, FANCE, PCNA, KATNB1, GALM, ADGRG5, LCK, KIF4A, RIOX2, KDM2A, INPP5K, DDX3Y, ENO3, VANGL1, BDH1, HELLS, MSH2, ANAPC11, NUDCD2, BZW2, MPV17L2, DCLRE1A, LRRN3, FABP5, CHD4, MYLIP, MTHFD1, SFXN4, REL, CA5B, FHOD1, DMAC1, RFLNB, KNTC1, JMY, MPST, CPPED1, TIMMDC1, RORA, DUSP6, C9orf40, PTGER4, IFI35, IMPDH2, ACTA2, TMEM106C, NNT, TWF2, PDAP1, CCNL1, FAM229A, GOLGB1, HMGB3, CENPW, CDCA7L, ZC3HAV1L, FSIP2, TPT1, MCM5, ATP2B1, MSH6, DHRS3, GSPT1, NRROS, CCT5, NAA10, PPP1R14B, STAMBP, SLC1A5, KIF22, DDX39A, POLD2, C4orf46, ARID4B, CKS1B, DUSP23, RMI1, SLC43A3, TRIP10, OAS2, ADAMTSL4, NLE1, TUBB, IL6R, PSPH, LARP4, CARS2, DPYSL2, HLA-DQA2, C9orf72, TKT, TXNIP, KLF3, TCF7, SLC4A2, EIF4EBP1, MLX, CHST2, KCTD11, AUTS2, GIT1, CABLES1, SYNM, HMGA1, CSF1, LRRC3, PRSS21, HASPIN, PTTG1, IRF2, STAT3, TSPO, ZBTB7B, TEX264, SERBP1, PSMB8, HSD17B7, TMEM160, PRDX3, NOP14, NR4A1, CAP1, RBFA, ZFP36, SPON1, COL6A2, BICDL1, IDH1, GPR180, FYN, DNAJC17, TOP2A, FOSL2, NHSL2, IL2RA, AHNAK, ZEB2, PAXIP1, CD53, SCAI, SLC38A2, ITM2C, PDP1, PSMG1, BRAT1, PLK4, TREX1, CKAP5, SLC38A5, HNRNPAB, MX1, ANAPC1, FDPS, IKZF4, DDX54, ECE2, MED25, NEU1, PRC1, VN1R2, SIRAL2, CCDC124, SLC2A3, PGD, WDHD1, TREML2, GAMT, RASGEF1B, LMAN2, VPS25, MCM2, PHF20L1, GPR19, CISD3, PKP4, CEP85, SSBP1, CDK5, TOMM40, RNF103, DFFA, GZMH, LACTB2, MRPL4, LDHB, MICU1, ARID5B, ALDOA, RFXANK, TMED3, MLST8, ARIH1, POLR1B, SACK1D, ACAA2, IDH2, MTHFD2, USP3, PLCH2, ATP5MJ, MRPL22, ASPHD2, STIP1, PLGLB1, SKIL, NCAPH, TCP11L2, UBE2M, GNPAT, FLT3LG, TBC1D22A, WRAP53, CBX3, GSTO1, RBM39, DDX3X, BYSL, COMMD4, RHOC, CRIP1, CORO1B, LSM6, SRM, GRN, ZNF331, LRRFIP1, OGFOD1, NADK, ADISSP, DENND4A, DTD1, PPP5C, ERRFI1, CLTA, HDLBP, ABHD10, USP28, GART, TESC, PLK3, TUFM, PDP2, JAK1, IDH3B, DDB2, CNDP2, CEP41, WDR76, SLC66A1, DUT, SUV39H1, BRD1, VDR, HBA1, COX5A, FANCG, ATP5MC1, BUB1, IL6ST, SMIM30, CASP8, GPN3, SAMSN1, MED22, PFN1, NDUFB8, SPATS2, CD55, MXD4, PTPRC, TSC22D3, CCT6A, REXO4, SRSF10, PSME2, TAGLN2, KDM6B, CDCA8, RAPGEF6, RBBP7, PRELID1, PDCD11, HMGB1, TTC39C, PGGHG, HNRNPA2B1, GPS1, JAKMIP1, TGFB1, SKP1, TTLL12, SMPD4, TSPAN17, MORF4L2, PDXP, FBXO11, TLE4, ZNF282, HILPDA, NT5DC1, IQCN, NUP43, CCND3, TNFRSF25, EVI5, NDUFAF1, MRPS5, SIT1, LSM2, MRPL35, DHX32, SLC25A11, SKIC8, ACSL6, PRDX4, EIF5A, MIF, BCL2L1, SMG1, MAD2L2, VPS13D, MYH10, CPSF3, PMVK, MX2, MCM4, CDK2, PHF19, PCBD1, TSR1, SLC68A1, DNA2, MRPL15, ARL3, FERMT3, IER3, NECTIN1, SOX8, HIVEP2, DNAJB9, COL6A3, CTSH, TMPO, ZBP1, RPL4, MICB, PDCD4, TOMM34, MRPS35, MRPL9, ZNF738, CHD2, PSMD3, MYO19, H1-0, COA7, GLRX3, HLA-DRB5, CYC1, ANXA1, NUDT21, SPOCK2, MDH2, FTH1, CYSLTR1, IRS2, WNK1, TFB1M, HEMK1, RACGAP1, PPIH, GPR63, CSRNP1, RGS1, PLEC, ALAS1, FUT7, EPAS1, METTL13, KCNC3, TFDP1, PHLDB3, HK2, DYNLT3, CARD19, ITPR1, JPT1, TPI1, BTN3A1, RFC2, KPNA5, KRAS, APBB1IP, UBR4, C1QBP, GAPDH, COA4, CBR1, PHLPP1, SNAPC2, TP53, CDC123, PAFAH1B3, FBXO3, GPCPD1, MAPK8, AHCY, CRY2, CHCHD10, RAP1GAP2, SF3B1, HIPK1, HDGF, CHID1, ZDHHC12, POLR2E, MRPS18B, ZWINT, GPRASP1, RABEPK, CLDN11, HROB, FAM53B, NUP85, ELK1, SNRPC, EEIG2, MLH1, KLF11, SCD, PPAT, CX3CR1, TGIF1, ERCC6L, H2AZ1, DARS2, MTHFD1L, CCL3, ARRDC2, NSF, LGALS1, NAGA, MICAL2, PANK4, ATAD5, SAT1, NOP2, ADGRE5, TENT5C, PDE4D, TMEM187, ENO1, UBE2Z, TSC22D2, CLPP, GOT2, STK17B, HAUS1, FAM120A, TRAF7, PIK3R1, PPP2R5C, NDRG1, WARS1, PIH1D1, FOS, GEMIN6, FOXP1, INF2, GNG2, TP53INP1, SAE1, BTG1, UCK2, TMEM201, NDUFA10, ARHGAP11B, CYFIP2, PLK2, NEFH, GZMK, FZD3, LEPROTL1, XPO1, ZNF76, APOL2, ZNF593, ECI1, CALM1, COPRS, PRDX5, HCLS1, DPAGT1, HLA-DPA1, UROD, EZR, MPZL1, HRH2, RLN2, RAB33A, MRPL48, CD63, DYRK1B, PELI2, PUS7, MRPS26, BRI3BP, TUBA1A, PSMB3, RHOH, YWHAZ, LYPLA1, IMMT, ASB2, IFFO2, HK1, FAH, MAPKAPK3, SLC35F2, SNRNP40, CCNB1, MRPS34, KLF6, SEMA7A, PSAT1, CTBP1, PTTG1IP, DDX5, PSMD6, CLK4, CIP2A, CDK2AP1, SRD5A1, PLAT, EED, CARM1, SRSF5, CYB561, CDC14A, LMNA, XXYLT1, PTPN7, NBR1, MRPS16, ADRB2, MRPL3, HSPH1, PARVB, C11orf24, NAT10, G6PD, RRM1, DESI1, PGM1, STAT1, MRPL11, HPS1, CD74, HPCAL4, DUSP2, IL32, ARHGAP15, B3GALT2, CENPU, RGS2, RPL26L1, GLB1, PLCXD1, KLHDC7B, THOP1, ELMO1, DUSP1, USP10, DROSHA, RANBP1, PUDP, AKR1B1, YTHDC1, DYNC2I2, NR1D2, LMNB1, CCNA2, RICTOR, AARS1, ENOPH1, POP7, NCKIPSD, IDS, CTU1, SRGAP2, PLIN3, CISH, BNIP3, PYCR2, MIER1, CD320, RINL, TNFRSF9, POFUT1, AP1S1, AK2, IL7R, COPS6, DENND2D, SAAL1, POLA1, BRCA2, HLA-DMA, PGP, PIK3R2, SPHK2, PECR, NQO2, WRNIP1, TXNDC5, PGAM5, INTS13, ERAL1, HCCS, FEN1, PATJ, HELZ, ECHS1, SPTAN1, TXLNA, PPM1B, MCL1, MRPL12, KIF11, RPS27, KLHL22, PEX10, BABAM1, MRPS12, EPOP, MRPL28, ZFP36L1, KLF12, SMC2, TTLL5, PTPN6, FH, TTC9C, ETHE1, BCLAF1, SLC9A7, PAPOLA, IRF4, BATF, SERPINB9, MORF4L1, CENPE, RAP1B, MKI67, ANP32B, RALB, APOBEC3C, POLE2, RPS6KA1, PDE6D, HLA-DQA1, PDE1C, TFRC, PTDSS1, ZNF93, ARRDC3, SYNE2, HM13, NAMPT, ZNF83, ME2, P2RY10, NPM3, EXOSC4, PAPSS1, VIM, G6PC3, CBR3, NSDHL, GNAS, TYMS, LGALS3, EZH2, NFKBIZ, CREM, SKI, TUBA1B, BOP1, BLVRB, FBXO6, RCC1, MRPL52, EIF2AK4, LRBA, PAQR3, GPATCH4, MCM7, EPHA4, CENPQ, ETFA, PSMA5, CHCHD4, GMPS, TOGARAM2, GSTP1, NR3C2, PSMD13, KPNB1, IRF1, ACAT1, CSK, BMAL1, NCKAP1L, ERO1B, ATIC, EBP, YIF1B, ALKBH2, BST2, NPRL3, TADA3, HDDC2, LMNB2, TENT5A, PHF1, ZBED2, RRP12, TESMIN, EIPR1, FIGNL1, LDAH, STRBP, RDH10, CREBRF, FAM177A1, PFKP, ASNS, FXN, ITK, HINT2, TELO2, STX10, PABPC1, STAT4, CENPL, SEH1L, RPL27, RPS6, PLEKHA1, ZMIZ2
Column: ppat.1007289.s014.xlsx-HLA-DR-_Teff_0_h_vs_96_h-Gene_Name

Paper: PMC6166982 (part 1 of 2)
